Paper: PMC9348598
Gene lists read by software from the paper's tables and supplementary files (Rummagene). Names were converted to human gene symbols, whatever the organism studied; row order is not kept.

Column: MOL2-16-2823-s009.docx-2-Correlation_between_FGFR2_protein_H-score_levels_with_mRNA_log2_levels_of; MOL2-16-2823-s009.docx-3-Gene
Caption: skimmed milk in TBS‐T and immunoblotted overnight with specific primary antibodies (described in Table **S1**)  Table S1. Antibodies used in the study. Table S2. Pathological and clinical characteristics of the study group and within subgroups dependent on menopausal status (data available for 231/246, 93.9% patients) and FGFR2 protein level. Table S3. Analysis of correlation between FGFR2 protein levels and mRNA levels of in vitro specified biomarkers of ER activity (based on RT2 Oestrogen Receptor Signalling PCR Array) in clinical material  Click here for additional data file
Genes (21): TGFB3, AKAP1, CCL2, BMP4, CITED2, BCL2L1, NCOA3, NR3C1, S100A6, BRCA1, LGALS1, ESR1, LPL, CKB, AHR, IRS1, EFNA5, EBAG9, JUNB, BMP7, MMP9
